Paper: PMC10591057 (part 1 of 2)
Source: Rummagene, which extracts columns of genes from supplementary tables. Genes are given as human symbols even where the study used another organism, and not in the table's order.

Column: mmc6.xlsx-Endothelial___Negative_Markers-Gene
Caption: See also Figure **S6**  Table S6. Gene expression of endothelial cell clusters, related to Figures 6 and S6A table showing expression levels of the positive and negative cell-type markers for the metabolic-active endothelial cells (cluster 4) and mature endothelial cells for comparison (cluster 19). The table includes the gene symbol, the endothelial cluster number, mean expression (Expression.mean), mean standard deviation (Expression.sd), and the percentage of cells where the gene is expressed (Expression.pct.expr)
Genes (71): AIF1, ALAS2, ANGPT2, APLNR, APOD, B2M, BMX, C1QB, C1QC, CCL2, CCR2, CD274, CD3D, CD3E, CD3G, CD4, CD74, CD8A, CD8B, CDH5, CHST1, CNN1, CSF1R, CSPG4, CTSS, CX3CR1, DES, DLK1, ESM1, FLT1, FZD5, GLI3, GLUL, HBM, HES5, HEXB, HLA-DRA, HMGN2, IL2, ITGAX, JCHAIN, KCNE3, KDR, LPL, MCAM, MFSD2A, MKI67, MRC1, MYH11, MYOCD, NAP1L1, NCR1, NGFR, NID2, P2RY12, PDGFRA, PDGFRB, PECAM1, PRDM1, PRRX1, RHOC, SDC1, SFRP2, SLC22A8, SOX2, THY1, TMEM119, TNFRSF17, UNC5B, VCAM1, VWF

Column: mmc7.xlsx-Rod_Photoreceptors-GeneSymbol
Caption: See also Figure **S7**  Table S7. Concurrent gene and peak changes elicited by EBIN, related to Figures 7 and S6A table showing a list of concurrent changes in gene expression and increased in peak for rod photoreceptors, cone photoreceptors, RPE, stromal cells, metabolic-active endothelial cells, RGC, amacrine cells, and bipolar cells. Transcription factors are highlighted in yellow. The table includes the gene ensembl ID and gene symbol, as well as the respective snRNA-seq and snATAC-seq defined cluster numbers, p-values, and average log fold change for each concurrent gene within the same cell type
Genes (17): FAM169A, HNRNPD, IGSF9, JARID2, LPCAT1, MEF2D, MSI1, PFKP, PITRM1, PRPH2, RPS6KA2, RUBCN, SIN3A, STIM2, TTC39C, WNT3, XPO1

Column: mmc7.xlsx-Cone_Photoreceptors-GeneSymbol
Genes (14): ARMC9, DGKD, HS6ST1, IGSF9, JARID2, KCTD9, PLEKHB1, RGR, RUBCN, SLC6A6, SP3, SSX2IP, TRIM36, VASH1

Column: mmc7.xlsx-RPE-GeneSymbol
Genes (15): BHLHE40, CPEB2, DNAJB6, DUSP4, HES1, NAPEPLD, PFKP, PITRM1, PRDM16, RDH5, RPE65, TMEM192, YWHAZ, ZEB2, ZNF503

Column: mmc7.xlsx-Stromal_Cells-GeneSymbol
Genes (11): ADGRA2, BHLHE40, DCAF6, GAB1, GOLIM4, PITRM1, RDH10, SORBS3, STX7, WNK2, ZEB2

Column: mmc7.xlsx-Metabolic-active_EC-GeneSymbol
Genes (10): DCBLD2, DNAJB6, EFNB2, ENO1, GLUL, MEIS2, NECTIN3, NOL4, PAX6, TF

Column: mmc7.xlsx-RGC-GeneSymbol
Genes (23): DNAJB6, FAM222A, FGF12, FOXO3, GAD2, GSK3B, GTF2A1, IMPDH1, MSL2, NAPEPLD, NETO1, NR1D2, PCBP4, PITRM1, PTEN, SNAP25, SP4, SSBP2, STK35, STT3B, TSC22D2, YWHAZ, ZEB2

Column: mmc4.xlsx-snRNA-seq_Cluster_0-Symbol
Caption: microvascular ECs cultured under normoxic or acute hypoxic (1% O2) conditions (Tables S3 and **S4**)  Table S4. Gene expression changes elicited by topical Myr-EBIN in CNV NHPs, related to Figures 5, 6, 7, and S6A table showing the gene expression changes caused by Myr-EBIN in the bulk RNA-seq of endothelial cells and snRNA-seq in the rod photoreceptors (cluster 0, 1), RPE (cluster 2, 6), stromal cells (cluster 3), metabolic-active endothelial cells (cluster 4), and cone photoreceptors (cluster 5) separated by different tabs. The table includes the gene ensembl ID, p-value, average log fold change, and gene symbol for each gene significantly affected by MyrEBIN
Genes (600): AAK1, ABCA1, ABCA4, ABCC5, ABHD17B, ABHD17C, ABI2, ABLIM1, ACACA, ACAP2, ADAM10, ADAM19, ADARB2, ADD1, AFF1, AGL, AGTPBP1, AHCYL1, AKAP13, AKAP6, AKAP9, ALG13, ANK2, ANK3, ANKHD1, ANKRD18B, ANKRD26, ANKRD28, ANKRD44, ANKS1A, ANKZF1, ANO2, ANXA6, AP1B1, AP3S1, ARGLU1, ARHGAP10, ARHGAP21, ARHGAP26, ARHGAP32, ARHGAP39, ARHGAP42, ARL13B, ARMC9, ARRB1, ASTN1, ATF2, ATG7, ATM, ATP1A1, ATP1B2, ATP6V0A1, ATP8A1, ATP8A2, ATRX, AUH, B3GALNT2, B4GALNT3, B9D1, BBS5, BCL2L1, BCLAF1, BCO2, BDP1, BICDL1, BSG, BZW2, C9orf85, CAB39, CABLES1, CADM1, CADM2, CAMK2G, CAMSAP1, CAMSAP2, CAND1, CAPN7, CAPZB, CBL, CCDC30, CCDC57, CCDC6, CCDC85A, CCDC9, CDC5L, CDK13, CDKL3, CELF2, CEP104, CEP170B, CEP290, CERK, CFAP44, CLCN4, CLMN, CNGA1, CNKSR2, CNTRL, COBL, COL24A1, CORO1C, CORO2B, CPEB3, CPEB4, CPLANE1, CPLX4, CRB1, CROCC, CRYZL1, CSPP1, CST3, CSTPP1, CTNNA1, CTNNAL1, CUL4A, CUX1, CWF19L2, CYGB, DAPK1, DCAF6, DCP1A, DDB1, DDX17, DDX24, DENND1A, DENND2B, DGCR2, DHRS3, DHX36, DHX57, DISC1, DLG2, DNAH9, DNAJB6, DNAJC6, DNMBP, DOCK9, DOT1L, DPH6, DPYSL5, DROSHA, DSCAML1, DST, DTNB, DUSP10, ECHDC1, ECT2, EFCAB6, EFS, EGLN1, EIF4B, EIF5B, ELF2, ELOVL2, EML1, EML5, ENO2, EP400, EPAS1, EPB41, EPB41L2, EPB41L4A, EPG5, EPHA3, EPS8, ERC2, ESRRB, ESRRG, ETFA, EVI5, FAAH2, FAIM, FAM107A, FAM120C, FAM161A, FAM169A, FAM184A, FAM78B, FANCL, FARS2, FBXO11, FBXO22, FBXO42, FLOT1, FNDC3B, FNIP2, FNTA, FOXO3, FRK, FRMD4B, FRMPD1, FSTL5, FYCO1, GABRB3, GBE1, GCC2, GNAQ, GNB1, GNGT1, GOLGA3, GOLGA4, GRAMD1B, GSN, GTF2IRD1, GUCA1B, GUCY2F, GYS1, HACL1, HADHA, HERC1, HERC2, HIPK2, HNRNPD, HNRNPL, HNRNPU, HSD17B12, HSPA12A, HSPA4, HYDIN, ICA1, IFNAR1, IFT122, IFT43, IFT56, IGSF9, IMPDH1, IMPG1, INSR, INTS9, INTU, IQCE, IQGAP2, IQSEC1, IREB2, ITPK1, ITSN1, JAK1, JAK2, JARID2, JAZF1, KANK1, KANSL1L, KAT6B, KATNBL1, KATNIP, KCNB1, KCNV2, KDM1B, KDM3B, KDM4C, KIAA1328, KIAA1614, KIF21A, KIRREL1, KLF12, KLHL18, KMT2E, KPNA3, KTN1, LARGE1, LDLRAP1, LEMD3, LENG8, LIMCH1, LLGL2, LMF1, LMNB1, LMOD1, LPP, LRBA, LRP2, LRRC39, LUC7L3, MAML2, MAML3, MAN2A2, MAP1B, MAP2K1, MAP3K1, MAP3K5, MAPK1, MARCHF6, MAST2, MBTPS1, MCF2L, MCF2L2, MCU, MED27, MEF2D, MEGF11, MEIS1, MEIS2, MFF, MKLN1, MLLT3, MLLT6, MMS19, MON2, MREG, MRPS23, MSI1, MSI2, MT-ATP6, MT-CO1, MT-CO2, MT-CO3, MT-CYB, MT-ND4, MTHFD2L, MTIF2, MTSS1, MYO3B, MYO5B, MYO6, MYO9A, MYRIP, NAA25, NAP1L1, NCALD, NCEH1, NCKAP5, NCOA7, NDFIP1, NEDD4L, NEGR1, NEMF, NEURL1, NFASC, NFAT5, NLK, NME7, NOL4L, NOP58, NR1D2, NRG2, NSMCE2, NTM, NTNG2, NUP153, NXNL1, OASL, ODF2L, OGDH, OGFOD1, OGT, OPHN1, ORC5, OSBP2, OTUD4, OXR1, OXSR1, PABPN1, PACS1, PADI2, PAIP2B, PARD3, PARP6, PASK, PCBP4, PCDH15, PCDHGB7, PCLO, PCSK6, PDC, PDE6A, PDE6B, PDE6G, PDGFC, PDZD2, PDZD8, PER3, PEX14, PFKP, PHC2, PHF3, PHKB, PHLPP2, PIK3C3, PIK3CA, PIK3R1, PITPNM1, PITRM1, PKN2, PLCB4, PLEKHA5, PLEKHA6, PLEKHA7, PLEKHM3, PLPP2, PLXDC1, PLXDC2, PNISR, PPARA, PPEF2, PPFIA2, PPIP5K2, PPP1R12B, PPP2R2B, PPP3R1, PRKCA, PRKD3, PRKN, PROM1, PRP4K, PRRC2B, PTAR1, PTBP2, PTPN1, PTPN13, PUM2, PXN, RAB8B, RABGAP1L, RAD17, RAI14, RALGPS2, RALY, RANBP17, RAPGEF4, RARB, RASGRF2, RBM25, RDH12, REEP1, RETREG3, RFX3, RGS20, RHBDL3, RHO, RHOT2, RIC8B, RIMS2, RNF157, RNF19A, RNF217, RNF34, RNFT2, RO60, ROM1, RORA, RP1, RP1L1, RPS6KA2, RPS6KA5, RPS6KA6, RSU1, RTBDN, RTTN, RUBCN, SAG, SAMD7, SARM1, SART3, SATB1, SCAF8, SCAI, SCAP, SCLY, SEC63, SENP6, SF3A2, SFPQ, SGIP1, SIK2, SIN3A, SLC12A6, SLC1A2, SLC23A2, SLC25A25, SLC25A27, SLC25A33, SLC25A37, SLC30A9, SLC38A3, SLC4A7, SLC6A6, SLC9A8, SLTM, SMARCA2, SMC4, SMURF1, SNAP25, SNRNP70, SORBS2, SORT1, SP3, SPAG6, SPATA6, SPATS2, SPECC1, SPEN, SPIRE1, SPTBN1, SPTBN5, SREBF2, SRRM2, SRRM3, SRRM4, STAM, STAT3, STK3, STPG2, STX3, STXBP5L, SUSD6, SYNE2, SYNE3, SYT1, TANC1, TANK, TAOK3, TAPT1, TARS3, TBC1D32, TBC1D5, TBL1XR1, TCERG1, TCF12, TCF4, TDRD7, TEK, TENM4, TFB1M, TFCP2, TFDP2, THADA, TLN2, TMEM108, TMEM244, TMEM259, TNIK, TNPO1, TNRC18, TNRC6C, TOM1L2, TPK1, TRAK1, TRIM36, TRIP11, TRPM3, TRRAP, TSPAN3, TSPAN5, TSPAN7, TTC14, TTC8, TTLL5, TTR, TUB, TUBB4B, TXNDC16, UBA3, UBE2E3, UBE2Q2, UBE3C, UBR1, UBTD1, UHRF2, ULK4, UNC119, UNC79, UNC80, UPF2, USH2A, USP14, USP37, USP48, USP54, USP7, VASH1, VAV3, VAX2, VIRMA, VPS13A, VPS37A, VPS37C, VPS53, VTI1A, VTN, WDR31, WDR37, WDR47, WHRN, WNK2, WSCD1, WWC2, WWOX, XPA, XPO6, XRCC5, YWHAE, ZBTB7C, ZFYVE16, ZNF385B, ZNF462, ZNF536, ZNF638, ZNF721, ZRANB3, ZZEF1

Column: mmc4.xlsx-snRNA-seq_Cluster_1-Symbol
Genes (722): AAK1, ABCA1, ABCA4, ABCA7, ABCF1, ABHD17B, ABLIM1, ACACA, ACAD10, ACTR2, ACTR3B, ADAM10, ADARB2, ADCY1, ADD3, ADNP, AFAP1, AFG1L, AFG3L2, AGAP1, AGMO, AGO4, AGPAT3, AGTPBP1, AHI1, AIPL1, AK9, AKAP6, AKNA, ALDOC, ALG13, AMFR, AMPH, ANAPC1, ANKRD18B, ANKRD26, ANKRD28, ANKRD44, ANO2, ANXA6, AP3B2, APLP2, APOE, ARGLU1, ARHGAP20, ARHGAP39, ARHGEF12, ARID1B, ARL15, ARMC2, ARNT, ARRDC3, ASAP1, ASB3, ASCC1, ASTN1, ATG10, ATM, ATP2A2, ATP5F1A, ATP5F1B, ATP6V1B2, ATP6V1H, ATP8A1, ATP8A2, AVEN, B3GLCT, B4GALNT3, B4GALT6, BACE1, BANP, BAZ2B, BBS9, BCL2L13, BCO2, BDP1, BEND7, BICRAL, BLTP3B, BRWD3, BZW2, C2CD2, CACNA1B, CACNA2D4, CACNB2, CACUL1, CADM1, CAPRIN2, CAPZA2, CARNMT1, CATSPERE, CC2D2A, CCDC146, CCDC186, CCDC30, CCDC57, CCDC85A, CCDC91, CDC27, CDH2, CDHR1, CDK13, CDK17, CECR2, CEP104, CEP120, CEP126, CEP164, CEP170B, CERK, CFAP44, CFAP96, CHCHD10, CHD9, CHFR, CHLSN, CIAO2A, CLCN4, CLUL1, CNKSR2, COBL, COBLL1, COG6, COL24A1, COP1, COXFA4, CPE, CPQ, CPT1A, CREB1, CREBBP, CREBRF, CROCC, CRTC1, CRX, CRYZL1, CSAD, CTCF, CTNNA1, CTNNAL1, CUL2, CUX1, CWF19L2, CYGB, CYTH3, DAAM1, DDAH1, DDB1, DDX17, DDX50, DDX6, DECR1, DGCR2, DHDDS, DHRS3, DIP2A, DISC1, DLG2, DLG4, DMTF1, DNAAF9, DNAH7, DNAH9, DNAI4, DNAJC17, DNAJC6, DNHD1, DNM1L, DNM3, DOT1L, DSCAML1, DTNB, DYNC1LI1, DZANK1, ECEL1, ECT2, EFR3A, EFS, EHMT1, EIF4ENIF1, EIF4G3, ELOVL4, ELP1, EML1, EML5, EML6, ENO1, EPG5, EPS8, ERBIN, ERC1, ERI3, ESPN, ESRRG, EVI5, EXOC1, EXOC6B, EXOC7, FAIM, FAM120C, FAM13A, FAM13C, FAM161A, FAM177A1, FAM222A, FAM53C, FANCC, FARS2, FASTKD2, FBXL20, FBXO10, FBXW7, FCHO2, FER, FEZ2, FGF1, FGF14, FIRRM, FLOT1, FNTA, FOXO1, FOXO3, FOXP2, FRK, FRYL, FSD1L, FSTL5, FTO, GABRA5, GABRB3, GAPVD1, GATAD2B, GDI2, GDPD1, GGA2, GGNBP2, GLB1L2, GLMN, GNA12, GNAQ, GNB1, GNB5, GOLGA4, GOT1, GPCPD1, GPM6A, GPSM2, GRB10, GRIA2, GRIA3, GRK1, GSTP1, GTF2IRD1, GTF3C2, GUCA1B, GUCA1C, GUCY2D, HACE1, HACL1, HCN1, HDAC4, HEATR3, HIBCH, HIPK1, HK2, HMGXB3, HNRNPA2B1, HNRNPH1, HNRNPL, HSD17B12, HSPA12A, HSPA8, HTT, ICMT, IFT57, IGSF11, IGSF9, IMMT, IMPG2, INPP4A, INTS9, IPO7, IQCE, IQGAP1, ITFG2, ITGB5, ITPKB, ITSN2, JAG1, JAM3, KANK1, KAT2B, KAT7, KATNAL1, KDM3B, KDM4C, KDM6A, KIF13A, KIF19, KIF1B, KIF21A, KIF25, KIRREL1, KLF12, KLHDC10, KMT2E, KMT5B, KRAS, LAMB4, LCMT1, LDAH, LDLRAP1, LENG8, LGMN, LHFPL4, LLGL2, LMOD1, LNP1, LONP2, LPCAT1, LPP, LRCH3, LRRC49, LRRC8C, LRRFIP2, LRRIQ1, LYN, LYPLAL1, MADD, MAGI1, MALT1, MAML3, MAN2A2, MAP1B, MAP2, MAP2K1, MAP3K4, MAP7, MAPKBP1, MBNL1, MBNL2, MCU, MCUR1, MDH1, MDM4, MEGF11, MEGF9, MEIS1, MEIS2, METAP2, MFSD11, MFSD8, MIA3, MICAL3, MID2, MINDY4, MLLT10, MLLT3, MMD2, MMS19, MOK, MORC3, MPDZ, MPHOSPH8, MPP4, MRPS6, MT-ATP6, MT-CO1, MT-CO2, MT-CYB, MTHFD1L, MTIF2, MTMR3, MYO3B, MYO7A, MYO9B, N4BP2L2, NAA16, NARS2, NBR1, NCALD, NCEH1, NCKAP5, NCOA6, NDUFS1, NDUFS4, NEDD4L, NEGR1, NELFE, NELL2, NFASC, NFE2L2, NFU1, NIBAN1, NKTR, NME1, NMT2, NPRL3, NR2C1, NSD1, NSF, NT5DC1, NT5E, NTM, NTNG2, NUP54, NVL, ODF2L, OGA, OGFOD1, OGT, OPA1, OSBP2, OSBPL1A, OSBPL8, OSCP1, OTUD4, OXR1, OXSR1, PABPN1, PACS1, PAN3, PARD3, PARD6B, PARP6, PBLD, PCBP4, PCDH15, PCDHGB7, PCSK6, PDC, PDCD4, PDE4D, PDE6A, PDE6B, PDE8A, PDGFC, PDLIM5, PDS5A, PDSS2, PEX14, PFKP, PHF12, PHF20, PHF20L1, PHLPP1, PHLPP2, PIAS2, PICALM, PIK3R1, PITPNC1, PLCB4, PLCD4, PLEKHA6, PLEKHA7, PLPP1, PLPP2, PLXDC2, POU2F1, PPEF2, PPFIA2, PPP1CB, PPP2R2B, PPP3CA, PPP6C, PPP6R2, PRDX2, PRKAA2, PRKCA, PROS1, PRPH2, PSEN1, PTPN9, PTPRU, QKI, QRICH1, QRICH2, R3HDM2, RAB3C, RAB3GAP2, RAB7A, RAB8B, RAP1GDS1, RAPGEF2, RAPGEF4, RAPGEF5, RARB, RASA1, RASA3, RASAL2, RASGRF2, RBBP6, RBBP8, RBM25, RCBTB1, RDH12, REEP1, REEP2, REV3L, RFX3, RGS20, RIC1, RIMBP2, RIMS1, RNF13, RNF170, RNF19A, RNF214, RNF217, RNF38, RNGTT, ROM1, RP1L1, RPGRIP1, RPS6KA2, RPS6KA6, RPTOR, RRP1B, RS1, RSRP1, RTBDN, RTF1, RUBCN, RUFY1, SAG, SAMD7, SAMTOR, SARM1, SART3, SBNO1, SCAP, SCARB2, SCLT1, SCN8A, SDCCAG8, SDHB, SDK1, SEMA3A, SEPTIN7, SETD5, SGIP1, SHPRH, SIK2, SIRT4, SLC12A2, SLC16A6, SLC17A7, SLC19A2, SLC1A2, SLC1A3, SLC24A1, SLC25A25, SLC25A27, SLC25A33, SLC25A42, SLC38A1, SLC38A3, SLC43A2, SLC44A1, SLC4A7, SLC6A9, SLC9A8, SMARCC1, SMC4, SMG5, SND1, SNRPD3, SNTB2, SNX25, SOBP, SOCS7, SORBS2, SPAG1, SPAG6, SPATA6, SPATS2, SPEF2, SPTAN1, SPTBN1, SPTBN5, SREBF2, SRRM3, SRSF5, SS18, STAM, STARD7, STAT5B, STAU1, STIM2, STK3, STK35, STRN3, STXBP5L, SURF4, SUSD4, SV2B, SYNE1, SYNE2, SYT1, TACC1, TADA2A, TAF1D, TANC1, TARS3, TASOR, TAX1BP1, TBC1D12, TBC1D19, TBC1D22A, TBC1D32, TBC1D9, TBCK, TCAIM, TCF12, TCF25, TCF4, TCTN2, TDRD5, TDRD7, TDRD9, TENM3, TET3, TEX9, TF, TFB1M, TFDP2, THEM4, THOC2, TJP1, TLCD3B, TLK1, TLK2, TLN2, TMEM181, TMEM244, TMX4, TNPO1, TNRC18, TNRC6B, TOGARAM1, TOM1L2, TP53BP1, TP53BP2, TRAFD1, TRAK1, TRAK2, TRIM37, TRIP11, TRIP4, TRPC1, TRPM7, TRPS1, TSGA10, TSPAN3, TSPAN5, TTC17, TTC27, TTC28, TTC39C, TTC8, TTYH2, TUB, TUBA1B, TUBB4B, TULP1, TUSC3, UBAP2, UBE2E3, UBE2O, UBE3C, UBR4, UBR5, UCKL1, UGGT1, ULK2, ULK4, URI1, USO1, USP25, USP28, USP40, USP7, UTY, VASH1, VDAC2, VPS13C, VPS35L, VPS36, VPS37C, VPS39, VPS8, VRK3, VTA1, WAC, WARS2, WDPCP, WDR17, WDR31, WDR70, WHRN, WNK2, WNT3, WSCD1, XPO1, XPO6, YME1L1, YY1, ZBTB46, ZC3H4, ZC3H7A, ZCCHC14, ZDHHC2, ZFAND3, ZMYM2, ZNF292, ZNF326, ZNF395, ZNF532, ZNF536, ZNF608, ZNF644, ZNF721

Column: mmc4.xlsx-snRNA-seq_Cluster_2-Symbol
Genes (1966): AAK1, ABCA1, ABCA4, ABCB7, ABCC4, ABHD17B, ABHD2, ABHD3, ABHD6, ABHD8, ABI1, ABI2, ABL2, ACACA, ACADM, ACADS, ACADVL, ACAT1, ACBD6, ACE, ACE2, ACER3, ACO1, ACOT11, ACOX2, ACSL1, ACSL3, ACSL5, ACSS3, ACTN1, ACTR10, ACVR1, ADAM10, ADAM17, ADAM9, ADAR, ADCY9, ADD1, ADD3, ADGRL3, ADK, ADNP2, ADORA2B, ADTRP, AEBP2, AFAP1, AFAP1L2, AFF1, AFF3, AFG1L, AFG3L2, AFTPH, AGAP1, AGK, AGL, AGO3, AGPS, AHCTF1, AHCYL2, AHI1, AK3, AKAP13, AKAP6, AKAP9, AKIRIN1, AKR1E2, AKT2, AKT3, ALAD, ALDH1A3, ALDH4A1, ALMS1, AMBRA1, AMOTL1, AMOTL2, ANAPC2, ANAPC5, ANK2, ANKFY1, ANKH, ANKIB1, ANKLE2, ANKMY2, ANKRD10, ANKRD11, ANKRD12, ANKRD13C, ANKRD17, ANKRD26, ANKRD28, ANKRD33B, ANKRD62, ANKS1A, ANO10, ANO6, ANP32A, ANTXR1, ANXA7, AP1B1, AP1G1, AP2B1, APBB2, API5, APLP2, APPL2, AQR, ARB2A, ARFGAP3, ARFIP1, ARHGAP10, ARHGAP17, ARHGAP29, ARHGAP35, ARHGAP42, ARHGAP5, ARHGEF10, ARHGEF10L, ARHGEF11, ARHGEF17, ARHGEF19, ARHGEF3, ARHGEF37, ARHGEF9, ARID1A, ARID1B, ARID2, ARID5B, ARIH1, ARK2N, ARL15, ARL3, ARL8B, ARMC2, ARMC8, ARMH3, ARNT, ARRB1, ARSB, ARSG, ASAP1, ASB3, ASCC1, ASCC2, ASCC3, ASH1L, ASPG, ASPH, ASTN2, ASXL2, ATE1, ATF1, ATF2, ATF4, ATF7, ATG10, ATG12, ATG16L1, ATG2B, ATG4B, ATG4C, ATG5, ATG7, ATL2, ATM, ATOSA, ATP11C, ATP2B1, ATP2B2, ATP2C1, ATP6V0A1, ATP6V1H, ATP8A1, ATRNL1, ATXN2, ATXN2L, ATXN7L1, AXIN2, AZIN2, B3GAT3, B3GLCT, B4GALT1, B4GALT5, B4GALT6, BABAM2, BACE2, BAIAP2, BANP, BCAR1, BCAR3, BCAT1, BCL2, BCL2L1, BCL7A, BCLAF1, BCO1, BDH2, BEND7, BEST1, BHLHE40, BICDL1, BIRC6, BLOC1S2, BLTP3B, BMP2K, BMP4, BMP6, BMP7, BMPR1A, BMPR2, BOD1L1, BORCS5, BRAF, BRAP, BRD10, BRD2, BRWD1, BRWD3, BSDC1, BST1, BTAF1, BTBD1, BTBD7, BTRC, BZW2, C2orf76, C6orf163, CA5B, CA8, CAAP1, CAB39, CAB39L, CACHD1, CACNA1C, CACNA1D, CACNA2D2, CACNA2D4, CACUL1, CADPS2, CALCOCO2, CALD1, CALM2, CALU, CAMK1D, CAMK2G, CAMTA2, CAND1, CAP2, CAPN7, CAPRIN1, CAPZA2, CAPZB, CARF, CASD1, CASP6, CATSPERE, CBFA2T2, CBFB, CBLB, CBX5, CCDC181, CCDC47, CCDC6, CCDC60, CCDC80, CCDC88A, CCDC9, CCDC93, CCNC, CCNT2, CCNY, CCSER2, CCT4, CCT6B, CD2AP, CD302, CD99L2, CDC14A, CDC14B, CDC16, CDC23, CDC27, CDC42SE2, CDC5L, CDC73, CDIN1, CDK12, CDK13, CDK17, CDK20, CDK5RAP1, CDK6, CDKN1B, CDR2, CDR2L, CDS2, CELF2, CEP104, CEP170B, CEP20, CEP250, CEP350, CEP63, CEP83, CEP85L, CERK, CERT1, CFLAR, CHCHD6, CHD9, CHIC1, CHM, CHRDL1, CHST11, CHST15, CHTOP, CKAP5, CKMT2, CLCN3, CLCN5, CLEC16A, CLHC1, CLINT1, CLOCK, CLPTM1, CLPX, CLSTN2, CLTB, CLTC, CLTCL1, CLU, CMC2, CNDP2, CNGB3, CNKSR3, CNOT10, CNOT4, CNOT6, CNOT9, CNTLN, COBLL1, COG6, COL4A4, COL4A5, COL8A1, COL9A1, COL9A2, COLEC12, COMMD1, COP1, COPA, COPB1, COPG2, CORO1C, CORO2B, COTL1, COX5B, CP, CPEB2, CPEB4, CPLANE1, CPNE1, CPNE8, CPPED1, CPQ, CPSF3, CRAMP1, CREB3L2, CRIM1, CROCC, CRTC3, CRY2, CRYBB2, CRYBG1, CRYL1, CRYZL1, CSDE1, CSGALNACT2, CSMD2, CSNK1D, CSNK1G1, CSNK2A2, CSPP1, CSRNP3, CSTPP1, CTDSPL, CTDSPL2, CTNNA1, CTNNAL1, CTNNB1, CTNNBL1, CTNND2, CTSD, CUL1, CUL3, CUL4A, CUL5, CWC27, CYB5B, CYFIP2, CYP46A1, CYSTM1, CYTH1, D2HGDH, DAAM1, DAG1, DAP, DARS1, DBNL, DCAF10, DCAF5, DCAF6, DCAF8, DDB1, DDI2, DDR2, DDX17, DDX24, DDX39B, DDX42, DDX50, DDX6, DECR1, DENND1A, DENND1B, DENND2C, DENND4C, DENND5B, DESI2, DHDDS, DHRSX, DHX32, DHX35, DIAPH1, DICER1, DIP2A, DIP2B, DIPK1A, DIS3L2, DIXDC1, DMXL1, DNAJB12, DNAJB14, DNAJB6, DNAJC1, DNAJC11, DNAJC13, DNAJC2, DNAJC3, DNM1L, DNM3, DOCK3, DOCK4, DOCK5, DOCK9, DOK5, DOP1A, DPH6, DPP8, DPY19L3, DPY19L4, DRC8, DRD4, DROSHA, DSP, DST, DSTYK, DTNB, DTNBP1, DTX4, DUSP4, DUSP6, DYM, DYNC1I1, DYNC1LI1, DYNC2LI1, DZIP1, DZIP3, ECHDC1, ECRG4, EDRF1, EEA1, EEF2K, EEFSEC, EFCAB6, EFR3A, EFR3B, EGFR, EHBP1, EIF3E, EIF4B, EIF4ENIF1, EIF4G3, ELAVL1, ELF1, ELF2, ELMOD2, ELMOD3, ELP1, ELP2, EML1, EML4, ENO1, ENOSF1, ENOX1, ENOX2, ENPP2, ENTREP1, EOGT, EPAS1, EPB41, EPB41L1, EPB41L4A, EPB41L4B, EPC1, EPG5, EPHA4, EPHA5, EPHB1, EPM2A, EPN2, EPS15, EPS15L1, EPS8, ERBIN, ERCC6, ERCC8, ERICH1, ERMN, ERP44, ERRFI1, ESCO1, ESD, ESF1, ESRRG, ETFA, ETNK1, ETV6, EVI5, EVL, EXD3, EXOC4, EXOC5, EXOC6, EXT2, EXTL3, EYA2, EYA3, EYA4, F3, FADS1, FADS2, FAF1, FAF2, FAM107A, FAM120A, FAM120C, FAM135A, FAM13A, FAM13B, FAM149B1, FAM161A, FAM162A, FAM168A, FAM168B, FAM184A, FAM219A, FAM221A, FAM222A, FAM89A, FARP1, FARP2, FARS2, FBXL17, FBXL2, FBXL4, FBXL5, FBXO10, FBXO11, FBXO17, FBXO28, FBXO9, FBXW11, FBXW4, FBXW7, FBXW8, FCSK, FER, FEZ2, FGD4, FGF1, FGF2, FGFR2, FGGY, FHIP1A, FIG4, FIP1L1, FLCN, FNBP1, FNBP1L, FNDC3A, FNDC3B, FOCAD, FOXJ3, FOXN2, FOXO1, FOXO3, FRMD4B, FRZB, FSTL1, FSTL5, FTO, FUBP3, FUT8, FXR1, FYB2, G2E3, G3BP1, GAB2, GABBR1, GABRA5, GABRB1, GABRB3, GALK2, GALM, GALNT10, GALNT2, GAPVD1, GARNL3, GARRE1, GASK1A, GATAD2B, GBA2, GBE1, GCFC2, GCLC, GDA, GDF11, GDPD1, GDPD5, GFOD2, GFPT1, GIGYF1, GIT2, GLB1, GLG1, GLMN, GLUL, GMPS, GNA12, GNAI1, GNAQ, GNS, GOLGA1, GOLGA5, GOLM1, GOLPH3, GOLPH3L, GON4L, GOPC, GOT1, GPAM, GPAT4, GPBP1, GPCPD1, GPHN, GPI, GPM6A, GPNMB, GPS1, GPT2, GRAMD1B, GRAMD2B, GRAMD4, GRB2, GRIK5, GRIP1, GRK4, GSE1, GSPT1, GSR, GSTCD, GSTP1, GTF2F2, GTF2H1, GTF2IRD1, GXYLT1, HACL1, HADHA, HADHB, HDLBP, HEATR3, HEATR5A, HEATR5B, HECTD4, HEG1, HEPH, HERPUD2, HES1, HFM1, HGSNAT, HHAT, HIBADH, HID1, HIPK2, HIRA, HK1, HM13, HMBOX1, HMG20A, HMGCL, HMGCS2, HMGN3, HMGXB4, HNRNPD, HNRNPLL, HNRNPM, HNRNPUL1, HOOK1, HOOK3, HPS3, HR, HSD17B12, HSD17B2, HSD17B4, HSDL2, HTT, HYCC1, HYCC2, IARS1, IBTK, IDE, IDNK, IFNAR1, IFT43, IFT80, IFT81, IFT88, IGF1R, IGF2BP2, IGF2R, IGFBP5, IGFBP7, IGSF21, IKBKB, IL20RA, IL33, ILKAP, ILRUN, IMMT, INO80, INPP4A, INPP4B, INSR, INTS2, INTS4, INTS6, INTS7, INTS9, INVS, IP6K1, IP6K2, IPMK, IPO8, IPO9, IQCE, IQGAP2, IQSEC1, IREB2, IRF2, IST1, ITCH, ITFG1, ITFG2, ITGA3, ITGA7, ITGBL1, ITM2B, ITPKB, ITPR1, ITPR2, IVD, IWS1, JADE2, JAK1, JAM3, JDP2, KANK1, KAT6A, KATNBL1, KATNIP, KCNAB2, KCNJ13, KCNN2, KCNQ4, KCNT2, KCTD6, KDELR2, KDM1A, KDM1B, KDM3B, KDM4C, KHDRBS1, KIAA0232, KIAA1328, KIAA1614, KIAA1958, KIDINS220, KIF13B, KIF21B, KIF25, KIFC3, KIRREL1, KLF12, KLHDC10, KLHDC2, KLHL18, KLHL2, KLHL29, KLHL7, KLHL8, KMT5A, KPNA3, KPNB1, KREMEN1, KSR1, L3MBTL4, LAMA5, LAMB4, LAMC1, LANCL2, LAPTM4B, LARGE1, LARP4, LASP1, LATS1, LCLAT1, LCORL, LCP1, LDAH, LDLRAP1, LEMD3, LENG8, LEPROT, LETMD1, LGR4, LHFPL2, LIMK2, LIN7A, LIPE, LIPG, LIPH, LLGL2, LMF1, LMO1, LNX2, LONP2, LPIN1, LPL, LPP, LRBA, LRCH1, LRCH3, LRIG2, LRP1, LRP12, LRP6, LRP8, LRRC41, LRRFIP2, LRSAM1, LSM12, LSM14A, LUC7L2, LUC7L3, LYN, LYST, M6PR, MACROH2A1, MAGI1, MAGI3, MAGOH, MALT1, MAMDC2, MAML2, MAMLD1, MAN1C1, MAN2A1, MAP2, MAP2K1, MAP2K4, MAP2K5, MAP3K13, MAP3K2, MAP3K3, MAP3K4, MAP3K5, MAP3K7, MAP3K8, MAP4K5, MAP7, MAP9, MAPDA, MAPK1, MAPKAP1, MAPKBP1, MARCHF5, MARCHF6, MARCHF7, MARK1, MAST4, MB21D2, MBD2, MBD5, MBNL1, MBNL2, MCC, MCCC1, MCM3AP, MCPH1, MCU, MDH1, ME3, MED23, MED24, MED27, MEGF9, MELK, MEMO1, MERTK, MET, METAP1D, METAP2, METTL16, MFF, MFSD2A, MICAL3, MICU1, MICU2, MID1, MIDEAS, MIER1, MIGA1, MIMS1, MINDY3, MINK1, MIPEP, MIPOL1, MISO1, MITF, MKLN1, MKX, MLANA, MLLT10, MMAB, MMS19, MMS22L, MNAT1, MORC3, MPHOSPH8, MPHOSPH9, MPP2, MPP7, MREG, MRPL48, MRPS35, MRPS5, MRTFB, MSH3, MSI1, MSI2, MSRA, MSRB3, MST1R, MT-ATP6, MT-CO1, MT-CO2, MT-CO3, MT-CYB, MT-ND1, MT-ND4, MT1A, MTA1, MTA3, MTCL1, MTDH, MTHFD1L, MTMR1, MTMR10, MTMR14, MTMR3, MTOR, MTREX, MTUS1, MTX2, MYH14, MYLIP, MYO10, MYO1C, MYO1D, MYO1E, MYO5A, MYO7A, MYOCD, MYRF, MYRIP, N4BP1, N4BP2L2, NAA15, NAA16, NAA25, NAA35, NADK, NALCN, NAP1L4, NAPEPLD, NARS2, NBAS, NBEAL1, NCAPD3, NCBP1, NCKAP1, NCKAP5, NCOA2, NCOA3, NCOA6, NCOR2, NDEL1, NDFIP1, NDUFA10, NDUFAF2, NDUFB8, NDUFS7, NEDD4L, NEK1, NEK6, NEK7, NEO1, NETO2, NEU3, NFASC, NFAT5, NFIB, NFIX, NFYC, NHERF1, NHLRC2, NHSL1, NHSL3, NIBAN1, NID2, NIPSNAP2, NKTR, NLK, NMNAT3, NMRK2, NMT1, NNT, NOL10, NOS1AP, NOTCH2, NOVA1, NPAS3, NPEPPS, NPLOC4, NPRL3, NR2C1, NR3C1, NRBP2, NRDC, NREP, NSD3, NSF, NSMCE1, NSMCE2, NSRP1, NT5C2, NT5DC1, NT5DC3, NTN4, NTRK2, NUBPL, NUDCD3, NUDT3, NUMB, NUP153, NUP93, NVL, OAT, OCIAD1, OGFR, OLA1, OPA1, ORC2, OSBP, OSBPL10, OSBPL11, OSBPL3, OSBPL6, OTUD4, OTX2, OXSR1, P4HA1, P4HB, PAAF1, PABPC4, PACS1, PACS2, PAIP2B, PALLD, PALMD, PALS1, PAM, PANK2, PAPOLA, PAPSS1, PARD3, PARD3B, PARD6B, PARG, PARL, PARM1, PARP10, PARP6, PARVA, PATJ, PAWR, PAXBP1, PBLD, PBXIP1, PC, PCBP4, PCCB, PCID2, PCM1, PCMTD1, PCOLCE2, PCP4, PCYT1B, PDCD4, PDE10A, PDE1C, PDE4D, PDE4DIP, PDE6B, PDE6D, PDE8A, PDGFC, PDGFRB, PDGFRL, PDHX, PDIA5, PDLIM3, PDLIM5, PDPN, PDS5A, PDS5B, PDSS2, PDXDC1, PDZD2, PDZD8, PEDS1-UBE2V1, PELI1, PELI2, PEX1, PEX14, PEX7, PFDN1, PFKP, PGD, PHACTR1, PHACTR2, PHC2, PHC3, PHF12, PHF14, PHF20L1, PHF21A, PHGDH, PHIP, PHKB, PHLDB2, PHLPP2, PHTF2, PHYHD1, PI4KB, PIAS1, PIAS2, PICALM, PID1, PIEZO2, PIGG, PIGN, PIGU, PIK3C2A, PIK3C3, PIK3CB, PIK3R3, PIKFYVE, PIP4P2, PIP5K1A, PIP5K1B, PIR, PITPNC1, PITRM1, PKHD1L1, PKN2, PKNOX2, PKP4, PLA2G4A, PLA2G5, PLAA, PLAAT1, PLAAT3, PLAC9, PLCB4, PLCE1, PLCL2, PLD1, PLD3, PLEKHA5, PLEKHA6, PLEKHB1, PLEKHG2, PLEKHG3, PLEKHH1, PLXNB2, PMEL, PMPCA, PMS1, PNISR, PNPLA3, PNPT1, POFUT1, POGZ, POLB, POLH, POLK, POMT1, POT1, POU2F1, PPARA, PPARGC1A, PPFIA1, PPFIBP1, PPFIBP2, PPHLN1, PPIP5K1, PPIP5K2, PPM1H, PPME1, PPP1CB, PPP1R12B, PPP1R37, PPP2CA, PPP2CB, PPP2R2A, PPP2R3C, PPP2R5A, PPP2R5E, PPP3CA, PPP3CB, PPP3CC, PPP3R1, PPP4R1, PPP4R2, PPP4R3A, PPP4R3B, PPP6R2, PPP6R3, PPTC7, PRDM2, PREP, PRICKLE2, PRKAR2A, PRKCA, PRKG1, PRKN, PRMT9, PRP4K, PRRC2B, PRXL2A, PSAP, PSD3, PSEN1, PSMA6, PSMB7, PSMD1, PSMD11, PSMD14, PSMF1, PSPC1, PTAR1, PTBP3, PTCD3, PTCH1, PTEN, PTK2B, PTPN1, PTPN11, PTPN12, PTPN13, PTPN14, PTPN3, PTPN9, PTPRA, PTPRG, PTPRJ, PTPRK, PTPRM, PTPRS, PUDP, PUM1, PUM2, PUS1, PWWP3A, PXN, QKI, QTMAN, R3HCC1L, R3HDM1, R3HDM2, RAB12, RAB18, RAB21, RAB30, RAB3GAP1, RAB5A, RAB6A, RAB6B, RABGAP1, RAD52, RAD9A, RAF1, RAI1, RAI14, RALA, RALGAPA2, RALGAPB, RALGPS1, RALY, RANBP17, RANBP3, RANBP9, RAP1GDS1, RAPGEF1, RAPGEF2, RAPGEF4, RAPH1, RARB, RASA3, RASGRF2, RASL12, RASSF3, RASSF4, RASSF8, RB1, RBAK, RBBP5, RBBP8, RBKS, RBM23, RBM25, RBM33, RBM47, RBM5, RBMS1, RBP1, RC3H1, RC3H2, RCBTB1, RCHY1, RCOR1, RCOR3, RDH10, RDH5, RDX, RECK, REEP1, REEP3, RELCH, RELL1, REPS1, RETSAT, REV1, REV3L, RGL1, RGL2, RGR, RGS7, RHEB, RHOBTB3, RHOQ, RHOT1, RHOT2, RIC1, RIC3, RICTOR, RIF1, RILPL1, RIMKLB, RIMS2, RIOK1, RIOK3, RIOX2, RLBP1, RLF, RMND1, RNF13, RNF144A, RNF144B, RNF149, RNF157, RNF168, RNF169, RNF170, RNF213, RNF214, RNF217, RNF38, RNFT1, RNGTT, RNPC3, RO60, ROCK2, RORA, RORB, RPAP2, RPE65, RPN2, RPRD1A, RPS6KB1, RPS6KC1, RPS8, RRAS2, RRP1, RRP7A, RSBN1L, RSRC1, RSU1, RTF2, RUBCN, RUFY1, RUFY2, RUFY3, RUSC2, RWDD3, RYBP, RYK, RYR2, S100PBP, SACS, SAE1, SAFB, SAMD12, SAMD4A, SAMM50, SAMTOR, SAP130, SAP30BP, SASH1, SATB1, SATB2, SBF2, SBNO1, SCAF4, SCAF8, SCAI, SCAMP1, SCAMP2, SCAP, SCARB1, SCCPDH, SCFD1, SCG5, SCLT1, SCT, SCYL3, SDCCAG8, SDHB, SDK2, SEC14L2, SEC22A, SEC23A, SEC23IP, SEC24A, SEC31A, SEC62, SEL1L3, SELENOF, SELENOT, SEMA3B, SENP6, SEPHS1, SEPTIN7, SERPINF1, SESN3, SETD2, SETD3, SETDB2, SF3A2, SFMBT2, SFRP5, SFXN5, SGCE, SGK1, SGK3, SGMS1, SH3D19, SH3KBP1, SH3RF1, SH3RF2, SHANK2, SHC1, SHOC2, SHROOM2, SIK3, SIL1, SIN3A, SIN3B, SIPA1L3, SIRAL1, SIRT2, SKA2, SKI, SKIC3, SKP1, SLAIN1, SLC10A7, SLC16A12, SLC16A14, SLC19A2, SLC1A7, SLC20A2, SLC22A17, SLC22A23, SLC22A8, SLC23A2, SLC24A5, SLC25A12, SLC25A13, SLC25A17, SLC25A23, SLC25A25, SLC25A29, SLC25A42, SLC27A1, SLC27A2, SLC2A13, SLC38A10, SLC38A9, SLC39A12, SLC39A6, SLC44A1, SLC44A2, SLC45A2, SLC4A2, SLC4A4, SLC5A6, SLC6A12, SLC6A13, SLC6A15, SLC6A6, SLC6A9, SLC71A1, SLC7A5, SLC7A8, SLC9A1, SLC9A8, SLC9A9, SLC9D1, SLCO1A2, SLCO3A1, SLMAP, SMAD2, SMAD3, SMAD6, SMAP1, SMARCA2, SMARCB1, SMARCC1, SMC6, SMG5, SMG6, SMG7, SMURF1, SMYD2, SND1, SNRK, SNRNP70, SNTB2, SNW1, SNX13, SNX14, SNX2, SNX25, SNX27, SNX30, SOBP, SORBS1, SORBS3, SORD, SORL1, SOS1, SOS2, SOX6, SPAG9, SPEN, SPG21, SPG7, SPIN1, SPNS2, SPOCK1, SPON1, SPPL3, SPRED1, SPTBN2, SRC, SRGAP3, SRP54, SRPK2, SRRM1, SRRM2, SRSF7, SSBP2, SSH2, SSR1, SSX2IP, ST3GAL4, ST7, ST7L, STAM, STAM2, STARD7, STAT3, STIM1, STIM2, STK24, STK3, STK33, STK38, STK39, STK4, STOX2, STPG2, STRA6, STRADA, STRBP, STRIP2, STRN, STRN3, STT3B, STX16, STX17, STX18, STX3, STX7, STX8, STXBP3, STXBP5L, SUCLA2, SUCLG1, SUCO, SUFU, SUGCT, SULF1, SUMF2, SUN1, SUPT20H, SUPT3H, SUPT5H, SWAP70, SYDE2, SYNJ1, SYNRG, SYT14, SYT9, SZT2, TAB2, TACC1, TACC2, TADA2A, TAF1, TAF15, TANGO2, TANK, TAOK3, TAPT1, TARS3, TASOR, TASOR2, TATDN1, TAX1BP1, TBC1D1, TBC1D10A, TBC1D12, TBC1D19, TBC1D2, TBC1D2B, TBC1D30, TBC1D5, TBC1D9, TBC1D9B, TBCD, TBCK, TC2N, TCAIM, TCEA1, TCF12, TCF20, TEAD1, TECPR2, TECTA, TEF, TENM3, TENM4, TENT2, TENT4A, TERF1, TERF2, TET2, TET3, TEX2, TFB1M, TFCP2, TFDP2, TGFBR2, TGFBR3, THRAP3, THSD7A, THUMPD2, TIAM2, TIGAR, TLCD4, TLE1, TLE2, TLK1, TLK2, TM9SF2, TM9SF3, TM9SF4, TMCC2, TMCO4, TMEM117, TMEM132B, TMEM132C, TMEM135, TMEM14A, TMEM164, TMEM170A, TMEM175, TMEM184B, TMEM192, TMEM245, TMEM254, TMEM259, TMEM38A, TMEM67, TMEM98, TMTC2, TMTC3, TNFRSF14, TNKS, TNKS2, TNPO1, TNPO2, TNRC6A, TNRC6B, TNS1, TOM1, TOM1L2, TOR1AIP1, TOX4, TP53BP2, TPD52L1, TPD52L2, TPK1, TPP2, TPRN, TPST1, TRAF3, TRAFD1, TRAK1, TRAK2, TRAM2, TRAPPC8, TRAPPC9, TRIM24, TRIM37, TRIM38, TRIM44, TRIM9, TRIO, TRPM3, TRPS1, TRPV4, TRRAP, TSC22D2, TSEN2, TSG101, TSGA10, TSLIG1, TSPAN13, TSPAN15, TSPAN3, TSPAN5, TTBK2, TTC1, TTC17, TTC21B, TTC23, TTC7A, TTLL5, TTLL7, TTYH2, TUBGCP3, TULP4, TUT7, TWSG1, TXLNG, TYR, TYRP1, UACA, UBAP1L, UBE2B, UBE2E1, UBE2E3, UBE2G1, UBE2K, UBE3C, UBE4A, UBE4B, UBN2, UBOX5, UBR3, UBR4, UBTD1, UBXN4, UEVLD, UFD1, UGGT2, UGP2, ULK2, ULK4, UNC119, UNC13B, URB1, USP10, USP14, USP15, USP22, USP25, USP3, USP37, USP40, USP46, USP48, USP6NL, UVRAG, VAC14, VAPA, VAT1L, VAV3, VAX2, VCL, VCP, VDAC2, VEPH1, VIRMA, VMP1, VOPP1, VPS13A, VPS36, VPS39, VPS41, VPS50, VPS52, VPS53, VPS8, VRK2, VTI1A, VWA8, WAC, WAPL, WASHC4, WASL, WDPCP, WDR11, WDR17, WDR19, WDR26, WDR33, WDR35, WDR36, WDR44, WDR45B, WDR7, WDR76, WLS, WNK1, WRN, WWC1, WWC2, WWC3, WWOX, WWTR1, XPO6, XPR1, XRCC4, XRCC5, XXYLT1, XYLB, XYLT1, YAP1, YLPM1, YME1L1, YTHDF3, YWHAZ, YY1, ZBTB20, ZBTB35, ZBTB46, ZBTB47, ZC3H12C, ZC3H14, ZC3H7B, ZCCHC17, ZCCHC2, ZDHHC7, ZEB1, ZEB2, ZFR, ZFYVE21, ZKSCAN1, ZMAT1, ZMYM2, ZMYND8, ZNF106, ZNF133, ZNF236, ZNF251, ZNF277, ZNF320, ZNF326, ZNF346, ZNF385A, ZNF385B, ZNF423, ZNF438, ZNF451, ZNF503, ZNF507, ZNF521, ZNF536, ZNF608, ZNF609, ZNF638, ZNF644, ZNF655, ZNF721, ZNF732, ZNF736, ZNRF3, ZSWIM4, ZUP1, ZYG11B, ZZEF1
